Paper: PMC9346555
Gene lists read by software from the paper's tables and supplementary files (Rummagene). Names were converted to human gene symbols, whatever the organism studied; row order is not kept.

Column: rsob.220143.nxml-Table_1-signal
Caption: can be either linear or cyclic and are oftentimes subjected to additional post-translational modifications (**table 1**)  Diversity of peptide signalling molecules. Gram-positive species demonstrate a wide variety of peptide signalling moleculesGBAPAIP-ICSP1CSP2SHP2XIPGSP
Genes (5): GNAS LAMTOR5 PTPN11 RCAN1 RCAN2
